Source: Rummagene, which extracts columns of genes from supplementary tables. Genes are given as human symbols even where the study used another organism, and not in the table's order.

Genes (1814): CEBPZ, ADD1, TMX3, PHPT1, RAP1B, CD53, FLOT1, NDUFA13, CEBPE, PRKCSH, HNRNPDL, MLEC, FGB, KRT1, BCR, DCPH1, PFN1, EZR, SRSF3, CHD4, LYN, LGALS9, TLN1, VPS4A, ANXA2, ACADVL, UBLCP1, STAT3, IDH3A, ARPC1B, SBDS, VPS29, NOC4L, ENO1, DDX46, RRP9, PAK1IP1, ATG7, RPS6KA1, RPA3, ENO2, PPP3CA, ELP1, PSMC3, RHOG, OSGEP, GSN, COPS5, RPL13, CTBP2, RAB14, KRT78, PHB2, FZD6, H2AC20, SEC62, BSG, XRCC6, MTPN, REEP5, AARS1, FXR1, RELA, PSMC4, NUP210, WDR75, RTN3, MCM2, THBS1, DNM2, BZW2, MRPL18, CWF19L1, ABHD10, THOP1, NUDT3, FAM120A, VASP, RPL13A, SUGT1, CSTA, ME2, RPS12, MTAP, EDC4, COPB1, DCXR, SURF4, COPS4, RAB2A, SF3B2, POFUT1, PDCD11, SPTBN1, PSMA6, NOC2L, FAM114A2, G3BP1, LRPPRC, RPLP0, PLIN3, FBXO10, RMND5A, PPP2R1A, STAT6, STK10, THOC2, PDS5A, ACACA, DDX1, NCBP1, SACM1L, TES, MRPL19, CSDE1, RSL1D1, HM13, ACSL3, ARHGEF2, RPS8, CCAR2, LSS, RRM1, PWP2, PA2G4, H2AC21, LAMP1, PDIA4, RAB10, CNOT1, YWHAQ, TALDO1, NSDHL, IARS1, ABHD14B, PREB, PARK7, APEH, LILRA5, NDUFB4, FEN1, LIG1, RFC4, PPP2R2A, PSMD8, HNRNPA0, COG7, UBR4, PAFAH1B3, NOP10, DIS3, CBX3, SLC2A5, UBE2M, SRPK1, SNRPD2, DEGS1, ATP5MK, WDR12, POLR2C, ESYT2, YTHDC1, ANXA3, TCP1, TGM2, TM9SF3, NOL10, SSR4, ARHGDIB, EIF3L, RPS15A, PTGES, PRKCD, SWAP70, DECR1, RAB7A, TARS1, BCAP31, SUMO1, DDX24, PRPF6, CNPY3, OTUB1, PSTPIP2, CLN6, KRT14, MAN2B1, RER1, TWF2, YIPF5, PUS1, CYCS, H2BC12, ELANE, CS, CASP1, KRT2, SRP54, RAB5B, NAPA, ARHGAP45, ROCK1, CSTF1, TLR2, ATP13A1, KIAA2013, MCM7, PIK3R4, FLNA, PRKDC, LMNB2, GAPDH, ADGRE2, UFL1, PADI4, ETFDH, PPCS, COPA, RPL27, NDUFB5, CUL3, GMFG, TMCO1, NDUFA9, PGK1, ERH, MAPKAPK3, COTL1, FNTA, UMPS, CARM1, HMBS, PGAM1, TPMT, MGST1, MAPRE2, ADAR, MCM3, VTN, EIF2S2, CSNK2B, COX7A2, CYP51A1, PARP1, NUP43, VSIG4, RPS13, P4HA1, ADAP1, SUCLG2, ICAM1, PTPN7, IMMT, CALU, SUPT5H, SUZ12, DCPS, PARN, RBM12, DYNC1I2, PPP1CB, TAP1, PPP2CB, SEC16A, RPS23, TPT1, LARS1, ATP6V1H, HRNR, KRT9, FUCA1, GRPEL1, SF3A1, NIT2, RBPJ, TXNRD1, TECR, DNM1L, NDUFS5, PRPF19, CTPS1, PSMC1, RCOR1, NMD3, RNMT, PLOD1, CD44, PRDX3, CHCHD3, KRT6A, CPD, RPL35, NOM1, KRT17, CD38, ADH5, ACO2, DNAJB1, GNS, ACAD9, EPRS1, UQCRFS1, HP, PREP, KDM1A, TIPRL, HACL2, POLR2H, PSAT1, LIG3, MOB1B, CHI3L1, FADS2, RPS29, PABPN1, IARS2, SRSF1, KIF2C, ALDOA, PDS5B, PSMB6, THRAP3, ACTR3, TMEM41B, RPIA, PPT1, PTGS1, TXNDC5, AIMP1, NXT2, ILF2, PCNA, DNAJC3, VPS26A, CREG1, PLXNB2, PRDX4, SRSF6, GCN1, EEF2, LDHB, SERPINB10, CTR9, GALK1, DDO, SSB, AP2B1, SRPRA, SUPT20HL2, FRG1, NAA10, DDX39A, THYN1, MTCH2, NCKAP1L, RALA, LBR, NUDT5, ATP6V1A, PDHX, CD55, OGFR, WDR87, NAP1L4, ACOX1, ARF6, RPL14, CCDC177, DARS2, CES1, MAP2K2, AKR7A2, ASS1, HEXA, CTSD, PYGL, SON, RTCB, GFPT1, LSM12, XPOT, ZNF611, PRPF4, RFT1, MACROH2A1, CORO1B, DDX18, PLRG1, STIP1, PSMD10, SPCS2, PTPRE, STMN1, ELOB, CUL5, RANBP1, EIF3K, DPP7, USP14, DYNC1H1, PAICS, UBE2V1, WDHD1, KCNAB2, EIF3C, SF3B5, TAPBP, LILRB1, RP2, IMPA1, BAG2, NOC3L, SETSIP, ARG1, PPIL3, ABCB10, ATP6V1B2, SRPRB, PICALM, TOP2B, ADSS2, VDAC3, THOC5, UBE2S, SLC25A10, AURKA, RPL12, MRPL39, PHGDH, TUBB, ANXA11, NCF4, ABCD1, BUB3, GTF2I, PABPC5, HAT1, PIK3C3, EIF2S3, RPS7, SIRPB1, SAR1A, AIFM1, PSMB7, RNPEP, BRCC3, TMX1, MOB3A, ACTR2, CDK11B, GMPS, ACTC1, COX4I1, DNAAF10, LSP1, CPT2, PECAM1, ANPEP, NAXE, PES1, CLIC4, FKBP8, NPTN, HINT1, RPSA, PRP4K, PSMB8, PGP, MDH1, FBP1, POLR2B, GNB1, PLEKHO2, RPS25, DDX42, HNRNPH2, PPIL1, F2, NNT, NPM1, RPL35A, USO1, GALNT7, RAD23A, PDIA3, DGKZ, NDUFAB1, ARF5, PMM2, LYAR, RPS5, NDUFA6, FSCN1, PSMG1, RANGAP1, UBA52, SRSF2, RAB8B, PDCD6, RBMX, LMAN2, FUS, G3BP2, CRYZ, PXK, MEPCE, FCGR2B, YBX1, KCTD12, ARL8B, U2SURP, NDUFS2, ATP5F1A, FAF2, EIF3H, PITPNB, PSMD12, KPNA2, NDUFS3, METAP1, HDAC2, RPS15, PCYT2, ESYT1, MCU, PLAUR, PKN1, DKC1, EIF4E, PRPS2, VPS35, MBOAT7, GTF3C2, EXOC6, EXOSC10, S100A11, FKBP5, LYST, MTX2, ACLY, HSP90AA1, SAMM50, ASH2L, FAH, SEC23B, PFKL, THUMPD1, IDH2, SLC29A1, GCA, FH, WDR3, DMXL2, CTBS, DDX19A, HSD17B12, SUCLA2, BLMH, RPS9, NOP56, ATP6V1C1, ASAH1, EVL, NEDD8, SCAF1, RPL3, UQCRQ, ERGIC2, RNASEH2A, SMCHD1, ALDH18A1, ATP1A1, OXSR1, PSMC2, PSMA3, LMAN1, ECHS1, UBTF, RPL32, RPL23, CANX, TUBA4A, SUCLG1, GGH, FERMT3, SMARCE1, CD99, RPS16, GSTO1, TBCB, RPL24, MYG1, SNX3, SEC11A, LCP1, DOK3, SOD2, VDAC2, KIF5B, EEFSEC, EEF1A1, APBB1IP, HSPA9, FBLN1, CTSC, RPS6, RPS4X, CYB5B, PSME1, CDK5, ETHE1, FCAR, SCHIP1, RAB1B, MICOS13, NUP98, RAP2C, ACAA1, SCAMP3, ITGAL, CPSF7, TMEM109, RPL26, FLII, LSM2, RUVBL1, SMC1A, SMAP2, MYDGF, TMED7, CAPN1, POR, NOB1, ZC3HAV1, COPZ1, EIF3F, NOTCH2, ARHGAP4, YWHAB, GNL3, PDXK, DUT, SDF2L1, APPL1, SF3B3, RPL8, APMAP, AP1S2, NDUFA8, RPL10, GOT1, WDR5, TUBB4B, ITGAM, GRK2, IKZF1, PSMD2, DOCK8, M6PR, AQR, STXBP2, DCAF7, PSMC5, MCTS1, RPL27A, DNMT1, GFM1, STRAP, ANP32B, VDAC1, ALDH1B1, UBE2D3, CFL1, MOGS, CD84, PLEK, GNAI3, GATD3, WDR36, LTA4H, ARHGAP1, ECPAS, DAZAP1, RAD21, LRRC59, PHKB, EMG1, CHMP2A, APOOL, FTH1, NXF1, MRPL11, PRPF40A, SLC66A2, EEF1B2, ACOT7, DCK, SNRPE, FN1, NSFL1C, FAM162A, DLAT, H1-5, ETFB, DIAPH1, SLC16A3, PDXP, SND1, DDX23, RPS20, PNPT1, RPL38, SHMT2, LMNA, CTSA, EVI2B, EIF5B, UGP2, MAGOH, PSMA5, SYK, HADHB, SRM, IGF2R, RPL4, CUL4B, SLC43A3, RALY, ERP29, SIRPA, MRPL46, OXR1, RAB27A, PMPCB, NAA15, TFAM, RANBP2, IDE, DDX6, PDIA5, SMC4, CD63, RBBP4, P4HB, ARF3, SNX1, PSMB3, CAB39, MTA2, ADRM1, AHSA1, CSRP1, HSPH1, SLC25A1, NFKB1, DYNC1LI1, NLRP2, PRDX1, RAB35, PRPS1, LETM1, NAMPT, MMS19, WDFY1, DRD2, ABCF2, PSMD13, STIM1, HSD17B10, ABRAXAS2, KPNA3, PSMD3, CTSZ, SLC25A6, GLO1, ACTN4, NDUFV1, HNRNPU, TMPO, PTPN11, LSM4, CAND1, NUDT21, CYB5R3, MPO, U2AF1, TPI1, PRPF8, DDB1, LRRC47, SMC3, ADPGK, CCL2, GSS, HNRNPL, RPS3A, CHERP, YARS1, BROX, MYO1G, DHRS7, IMPACT, SLC25A11, GPD2, CLTC, NDUFS7, RPL36A, UQCRC1, EIF3I, EIF4A3, NPLOC4, TOP1, ARGLU1, ZNHIT6, NMT1, GBE1, ATP2B4, CORO7, PNP, OLA1, SEC11C, KPRP, HTATSF1, PTPN6, MRPL45, MIF, SEC22B, HNRNPK, CD101, PRPF31, ARAP1, PSMB9, FARSB, PSMD11, EBP, TRAP1, RPF2, ELAVL1, VAMP8, TRIM28, RPN1, ARPC3, DLD, PSMA1, DHX15, UBA1, SRSF9, CELF2, TMEM33, TAGLN2, COPE, CDC5L, TNPO3, SLC16A1, ACTB, SRP68, ACTR1A, GUSB, MTREX, STT3A, EIF4A1, CMPK1, CST7, PRKACA, AP2M1, SEC24C, RRP12, EGLN1, ATP5PB, SNRPD3, PPP5C, CCDC47, NACA, PPA2, CD47, ETFA, AMPD3, MVD, H2AZ1, NONO, NUP54, MYL12B, OPA1, COPS2, HNRNPF, SEC13, RAB6A, BRI3BP, NANS, APEX1, MRPL27, VCP, S100A8, TMED10, PRKAR2A, RPS11, ERLIN2, EHD1, SLC7A5, PLCG2, NSUN2, RAB8A, TBL2, S100A9, APIP, LSM6, ARCN1, STAT1, ACAT2, G6PD, CKAP5, PLEC, SNX2, CUL4A, VSIR, GLA, DPP9, ISOC2, PTCD3, NECTIN2, BPNT1, GMDS, DDX21, MYBBP1A, HSPD1, MAP2K1, H1-2, MATR3, SLIRP, CR1, CELF1, RPS6KA3, ELMO1, RPL39, EIF3G, ABCE1, AP3B1, HNRNPAB, ARHGEF6, RPL31, BYSL, ABRACL, PSMA2, ACOX3, ATP5PO, RUVBL2, PIK3CG, DPM1, HNRNPA1, MYO9B, MDH2, HDLBP, FGG, ATP11B, NME2, ARPC4, EIF4G1, MRPL37, RPL6, CAMK2G, SART3, SRP72, CYRIB, ADAM10, COPG1, NAA50, EIF4A2, TFRC, METAP2, UNC13D, RPL5, RASSF2, CTBP1, PSMB2, EXOSC3, CCT3, SEC61A1, RABGGTA, DBNL, UBA3, FUNDC2, HIBCH, RBM39, MAPKAPK2, SIPA1, SUMO2, HSD17B4, IDI1, CAPZB, DOCK10, ATP1B3, MBD1, RBM15, IGF2BP1, AP1M1, ERGIC3, PAFAH1B1, MEMO1, VCL, AMPD2, SAE1, RAE1, MT-CO2, MYH9, HPCAL1, DARS1, ALOX5AP, CBFB, KLB, SPCS1, OSBPL8, SIN3A, IDH3B, PITHD1, KHSRP, ANXA6, ERAP2, DOCK2, EIF1AY, RPL37A, USP5, ELOC, NAT10, RPL15, SFXN1, PSMB4, SMARCD2, NUP155, ATP5F1B, SPCS3, DNPH1, GTPBP4, SDCBP, ACTBL2, PRCP, RPL36, GALNT1, PRMT1, EIF3D, GLYR1, HSPE1, DGUOK, TLE3, ZNF384, DEK, COX5B, ITGB1, SIGMAR1, AHCY, RAB21, CSE1L, CCT8, PSMB5, SEC61B, ATP5ME, NOL6, EIF3E, PSMG2, PPM1F, ANKRD22, KRT16, ACTN1, ATIC, HNRNPUL1, EEF1E1, OGDH, SSRP1, FKBP4, RAC1, IFI16, ACSL1, HSD17B11, ALB, SMARCC2, OGT, USP7, MESD, NLE1, AKT1, GNB4, PPME1, PRTN3, TIMM50, VARS1, AK3, CHMP1B, TRA2B, DDX39B, HP1BP3, MCM6, WBP2, RPL7, JUP, SLC2A3, RPL18, S100A4, LAIR1, SLC35B2, GAR1, IQGAP2, ARRB2, NUDCD1, FLOT2, SMC2, PEBP1, SRSF7, TP53RK, HK2, PSME2, AK4, NUTF2, PSPC1, COASY, HSPBP1, PBRM1, TUFM, DPYSL2, MAPK14, VPS4B, NOMO3, UBL5, IMPDH1, TNFAIP2, MAPRE1, ESD, RO60, GNB2, PNN, HADH, MRPL57, CCT7, TPP1, BPI, ARRB1, EIF3A, NRBP1, TOMM22, CCT6A, PGLS, NDUFA3, SERPINB2, IDH1, RPS27, TIMP1, TBL1XR1, CD14, NOP58, SF3A3, PPP1CA, HUWE1, GLUD1, RPL21, POLDIP3, ATP6V0D1, NDUFB6, HCLS1, PABPC1, ACAA2, KLHL41, ATP2A3, TOMM70, FTL, AHCYL1, DHODH, MYO18A, SUN2, LACTB, MRPL12, GLG1, CTNNBL1, AFG3L2, TNPO1, SNRNP200, PABPC4, PSMB1, PIKFYVE, GAPDHS, ITGA6, PCMT1, EMC1, RPL26L1, HBB, CDC42, ARPC5, PSMD4, NDUFB10, ENG, LMNB1, SRRT, CORO1A, ATL3, EEF1D, HMGB2, CBR1, UGGT1, STOM, UBE2L3, CPOX, DYNLL1, TAOK3, HSP90AB1, PTK2B, AGTRAP, UBXN4, MCM5, RPL17, CPNE1, HADHA, ITPR1, ALDOC, ADGRE3, SYNGR2, ITGB2, TKT, HNRNPH3, GTF2F2, H2BC11, CIAO1, GRHPR, RAB5C, TSNAX, ADA, GMPPB, AATF, SAMHD1, STT3B, RAD50, LGALS8, SNRPD1, BAZ1B, THEMIS2, PAK2, NCLN, HDAC1, SQOR, CISD1, FPR1, CSNK2A2, MRTO4, GFUS, PSMA7, GALE, YWHAZ, SRP14, NIBAN1, PHB1, DDI2, SNX27, HACD3, ARSB, BZW1, NUP205, LPCAT2, WDR43, AP1G1, LCP2, NHLRC2, ERMP1, COPB2, MSH2, POLR2A, TMED9, RAB32, ERO1A, DCTN1, PRKCB, SRP9, TXN, SFPQ, SNRNP40, DNAJB11, CORO1C, NAGK, YWHAE, SDHA, RPN2, SERPINB8, COPS6, SMARCA5, RPA2, INPPL1, COMT, TIMM21, AARSD1, GET3, LYZ, PGM2, UPF1, RAB1A, PML, ENOPH1, VAPA, RBBP5, SLC30A7, NIPSNAP1, DRG1, NIFK, PMVK, FASN, SORL1, TOP2A, COLGALT1, NDRG1, YTHDF2, APOE, SMARCC1, API5, IPO5, SNRPA1, NRAS, WAS, SMU1, ACTL6A, HSP90B1, NCF2, ACADM, LAMTOR3, UQCRC2, HK3, SNU13, SEC63, TPP2, PRMT5, PSMF1, SPN, PFAS, RCC2, MSRA, DTYMK, SCAMP1, RPS19, KARS1, XRCC5, GRB2, TFG, ATG3, KPNA4, RACK1, CUL2, DNAJC10, CD48, RPS26, ATP2C1, NASP, TSPO, PMPCA, AHSG, NUDT1, TST, NUP88, KHDRBS1, DNAJA1, SFXN3, FN3KRP, CD33, MSN, LDHA, ADK, SPG21, NME1, RPL10A, GNPDA1, ZNF638, TM9SF2, GIT2, PDIA6, XPO1, TOR1AIP1, DDX17, GMPR2, HBS1L, RNASEH2B, CYFIP2, UCHL5, NUP93, RNF213, GLDC, RCC1, NDUFS1, OXCT1, ACBD3, TYMP, ECI1, IMPDH2, PTGES3, ADD3, SUB1, SDHB, CD300A, SKIC8, UBE2I, DHX9, LGALS1, GSPT1, BTK, ERLIN1, PCID2, RPS2, DYNLL2, PPIA, EPB41L3, HNMT, EMB, NDUFA10, EIF2S1, RPL22, ALCAM, ALDH9A1, COX6C, HYOU1, TIAL1, SH3BGRL3, ANXA7, FGR, ZMPSTE24, USP39, MRI1, SORD, DIABLO, VIM, VTA1, SCPEP1, CACYBP, CSTB, SCP2, ARHGAP17, IGF2BP3, ARPC2, CTCF, PKM, MYL6, MYO1F, RARS1, HCFC1, RALB, FCGR2A, SIGLEC7, PRKAR1A, TTLL12, DAD1, CDC37, DPP3, POLD1, UBA6, PLAA, MRPL3, NFKB2, TMEM205, CDK5RAP3, NPC2, PSMD6, WDR1, HNRNPH1, PDCD10, DDX3X, TSLIG3B, GMIP, RNH1, CPSF6, CSNK2A1, RPL36AL, CYC1, SNTB1, SAP18, GPX1, VAT1, EFHD2, AP3M1, RAB31, TRIM25, PDHB, ATP2A2, TTC39C, CAT, NUMA1, GYG1, CUL1, NCEH1, BRIX1, RPS21, VAMP7, ICAM3, ARFGAP2, RAVER1, APRT, DHCR24, ITGA4, UBA2, SLC75A1, MSH6, RPL18A, IQGAP1, PLOD3, SLC25A5, ILF3, CAPG, PAPSS1, LANCL1, THOC1, ATP5F1C, EIF4G2, NSF, SLC25A3, ERP44, RPS17, EEF1G, PSMC6, U2AF2, GRK6, KRT10, HNRNPA3, FARSA, PPP6C, AUP1, AKR1A1, SF3A2, KIFC1, EIF3B, MAGT1, LILRB2, CAPZA1, EIF5, ITGA5, ARHGDIA, CAP1, SYTL1, GART, WARS1, ANP32A, TMED5, PUF60, NUCLEOLIN, RNPS1, PRAM1, PRDX6, CTSG, DLST, ILKAP, NT5C2, ANXA1, SEC31A, RAB3GAP2, NARS1, TIMM44, OS9, ZDHHC3, SMS, RPL11, LUC7L2, YWHAH, MAT2B, MNDA, REXO4, TSFM, MTA1, PDLIM7, ABCF1, PTPN2, MRE11, SERPINC1, CBL, AP2A1, SNRNP70, SEL1L, PCBP2, MTHFD1, UQCR10, PSMD1, DDTL, XAB2, QDPR, AASDHPPT, RPL7A, SLC1A4, FDPS, OSBP, HARS1, INPP5D, AZU1, TPR, CHORDC1, PCBP1, PPP1R8, CARS2, WDR82, AGK, HNRNPC, FBL, CYBB, PDCD6IP, CCT2, SNRPB, GANAB, CERS6, NAE1, HPRT1, KPNB1, DNAJC7, STK4, SCCPDH, CAPZA2, EIF2A, ETF1, VRK1, DDX5, NUDC, CNP, GSR, HMGB1, GYS1, PILRA, AGPS, UBA5, MGST3, RBBP7, SQSTM1, PTBP3, HSPA4, ARL8A, RPS24, DDX54, DNAAF5, RAB11B, PTPN1, RBM14, RPL34, H1-10, PGAM5, HNRNPA2B1, SYNCRIP, CDK1, RHOA, ATP5IF1, SNX6, EIF6, SSBP1, RPL28, NIPSNAP2, PPP1CC, SPTLC1, TXNL1, GGT1, ANP32E, TARDBP, PSMA4, CLPP, PTBP1, SF3B1, FUBP1, CALR, ACP1, HNRNPR, SERPINB6, ARHGEF1, ARHGAP9, ATP5MG, ACAT1, RAN, CLEC5A, PTPN12, FABP5, USP10, GABARAP, LRP1, F11R, GEMIN5, SUPT16H, RPL19, NPEPPS, GLRX3, POLR2E, RPS18, LASP1, PPA1, EFTUD2, CNDP2, RAC2, XPNPEP1, AIMP2, PFKP, DSP, PTPRC, HMGCS1, PTPRJ, CTSS, HEATR1, HNRNPD, PGM1, PPAT, ILK, RB1, PPIB, EIF5A, AP1B1, CLIC1, EXOSC1, COA3, PSME3, PGD, EIF2B1, RBM25, TCERG1, NAPRT, DDOST, ARF4, PRG2, TRA2A, TCIRG1, CPT1A, HNRNPUL2, HDHD5, HINT2, CRLF3, LAP3, SYMPK, CBX5, XRN2, RPL30, PHF6, DNAJA2, SURF6, LONP1, GSTK1, RAB3GAP1, EXOSC2, CAD, SLC3A2, KRT5, TRIM4, RPS10, HSPA5, GDI2, TYMS, CPSF1, RAP1A, PSMD7, MT-ATP6, CDC50A, DNAJC5, IST1, ST13, ACOT8, TSN, TMED2, NCBP2, SLC2A1, ACSL4, TOMM40, MCM4, CYBA, HNRNPLL, RPA1, ECH1, CCT5, CTSB, GSTP1, PSMD14, RPS14, ANXA4, YWHAG, SEH1L, RECQL, SH3BP1, STOML2, ADSL, GAPVD1, BTF3, MAPK1, SIGLEC9, CTDP1, MAT2A, CCT4, GOT2, PRDX5, CCAR1, PPIH, CSK, SERPINB1, HNRNPM, NCF1, ATAD3A, MBNL2, TMEM43, AK2, LARP1, PDHA1, LUC7L3, TPM3, PJA1, PPP1R7, HK1, RPS3, NIPSNAP3A, SCAMP2, HSPA8, ANXA5, RTN4, GNAI2, BUD31, RPL23A, PSAP, ZYX, RRM2, FMNL1, LRPAP1, IPO7, B2M, VAV1, HDGF, GPI, TBL3, RBM8A, FAU, CNPY2
Column: 41467_2021_27280_MOESM12_ESM.xlsx-Fig_3c-Unnamed_1

Genes (62): TM9SF4, NUP210, CD37, MS4A1, EMB, LY75, CXCR4, ICAM3, NRP2, TM9SF3, SLC1A5, CD70, HLA-DPA1, LRRC32, SLC16A1, CLSTN1, HLA-DQA2, ALCAM, ERVFC1, SLAMF1, HLA-DPB1, ATP13A1, STT3B, HLA-DRB4, BST2, ICAM1, MPZL1, DSG1, SEMA4A, ICAM2, SLC2A1, SLC3A2, CD79B, CD22, BSG, ATP1A4, ITGA4, TM9SF2, SLC7A5, HLA-DRB1, INSR, FCRL3, CD40, DSC1, HLA-DQB1, ATP1A1, SLC44A2, ATP1B3, FCRL2, CYBB, CD79A, SLC4A7, RPN1, CD38, NECTIN1, PTPRC, NEO1, HLA-DRA, CD48, ITGB7, IGSF8, SLC29A1
Column: 41467_2021_27280_MOESM12_ESM.xlsx-Supplementary_Fig_2c-Unnamed_1

Paper: PMC8639842 (part 2 of 2)
